Gene lists read by software from the paper's tables and supplementary files (Rummagene). Names were converted to human gene symbols, whatever the organism studied; row order is not kept.

Genes (1804): BLZF1, TIGAR, CAPN2, ST7, CALY, EZR, RNF112, SLC30A7, GALNT1, APC2, SP140, UROS, NCOA7, SKAP2, BMP2, OLFML3, STARD13, NF2, ARL4C, SNX1, ZNF799, IFI30, RPS6KA5, SRD5A1, KIAA1671, IL15, CPLANE1, OR10T2, ZNF677, PLA2G2F, DTX4, DPY19L1, AMN, ESR1, ADAMTS9, SLC19A3, IL7R, SLC7A8, PDE1C, NTRK2, KCNAB3, ENTPD4, OXER1, IPO13, IFI44, MTRES1, SPATA13, SYT7, CLU, HACD2, ZNF749, TCIM, C5orf52, IFITM1, CD70, ETV4, GADD45A, KAT6B, CPS1, TAS1R2, ZNF699, TMEM202, MAP3K5, CPED1, TMEM255B, CCDC88C, SLC2A11, TOR4A, LIMS2, CHPF, HDAC9, SDCBP2, PRODH, STK26, TASL, DNAAF4, ZNF14, MS4A13, TMEM119, TNFRSF21, ABCA13, FCGR2B, XKR4, NECTIN4, MAPK8IP2, OR2S2, WNK1, ADAT1, OAS3, DDRGK1, SEPTIN8, LONRF3, TEX29, NID1, MGAT5, ACAD11, SREBF1, SLC25A51, CST7, SANBR, HYAL3, MCM4, PRKAG2, SOX8, PAGE1, IDH1, SMPD1, HBS1L, JAG1, PLXND1, NES, TNFSF9, HOXA13, CEP43, POPDC2, ZFP14, NLRP14, SDSL, ZNF28, CLTRN, CD8B, KRTAP19-7, DR1, ATP6V0D1, CSF3, NIN, MAEA, SPOCK1, AR, SERPINF2, IGF2BP3, OR4C11, COG5, MGST1, FBXO25, PTP4A1, LNX2, PLXNA2, CYP27C1, KIF3C, FABP2, P2RX6, STK25, PREX2, SAA1, TCTA, FKBP14, COL11A1, AEN, ZNF566, SLFN12, ZNF470, BET1, FAM169A, CHL1, EHD1, TF, NBPF9, GDPD2, FAM180A, BMP2K, ZNF878, COL17A1, FAM25A, SSUH2, QTRT2, S100A11, LBH, RPS6KA3, LYG2, COMTD1, CCDC146, GRAMD1C, ATL3, FOSL2, RAG2, SLC11A1, PRPH, LMCD1, ZNF502, ATP2B2, XDH, ASF1A, PDCD1LG2, KLC2, TRIM5, FAM177A1, EIF4E, ANKRD1, LCN10, PTPRCAP, ASRGL1, SLC7A11, CHGB, ARHGEF3, APOBEC3F, CHRDL1, SAC3D1, SPHK1, AJUBA, GAGE2D, VXN, DENND10, ZMYM2, ZNF391, CNN2, RNF145, FERMT1, CLDN4, SLC25A41, IFT81, RRAGC, RPAP2, TJP2, MZB1, GADD45G, PARP9, SNX18, KRT80, NTN4, POMK, TXNRD1, SHCBP1, TUBA4B, SESTD1, GFI1B, ZNF786, EAF1, GFOD1, SPOCD1, STOML1, PSEN1, KCNJ8, DGKH, CYP1A1, GRM6, MCOLN1, SCPEP1, ZNF442, SELENOS, PXN, FAM117B, PPDPFL, DOK7, SLC5A3, EPHB2, SH3YL1, ZFP57, STX3, SLC30A1, EPPK1, RAI14, KCNK1, PAN2, FOXQ1, SLC27A4, MIA, OPRD1, APC, CCNI2, TUBB4A, MAF, ZNF578, GDF5, PPFIA2, NFKBIZ, C4orf33, MAPKBP1, ADRA1D, SYTL2, OGDHL, TLE4, HAUS2, ABHD1, MAP1A, ENTHD1, SLCO1A2, EEF1A2, IRS2, AGAP6, CLSPN, TFDP3, LCE1B, DENND2C, RAB7B, SP100, EFNB2, MLF1, RTKN2, TAF13, COLEC12, ATOSA, SLC25A37, PHF2, ATOX1, AMIGO2, IFIT3, ZNF525, CDC23, CFAP418, FXYD3, CYB5R4, POU2F3, ACSS1, ABCA12, ZSCAN31, KLK1, BACH1, HOMER2, RXFP2, ACP5, ELOVL1, SPRTN, ZNF850, HPGD, MASTL, RRBP1, ZFP28, ZNF468, LPXN, FGF3, ANXA11, CXADR, NMUR1, TRAM1, LACTB, TP53INP1, UCN2, CD164, PCDH7, PTCH1, MYPN, SPATA33, ELAPOR1, NEDD4, SULT2B1, MGAT2, ZNF493, RPS4Y1, TRIO, MATN4, CCND1, HTR2A, PTPRB, MCL1, ULBP2, MAMDC4, TPD52L1, IGFL4, RGS10, IL9, DCTN5, APOBEC3A_B, NCKAP5, YTHDF3, TNNT3, CHMP4C, UBD, ZNF808, LRP11, IL18R1, RASL10A, PHLDA1, ARHGEF35, PHEX, RHEX, COL8A2, SNX16, WWTR1, VPS13D, BIN3, LAPTM5, CLGN, AMTN, MAPRE2, RBBP6, PMP2, ABCA7, TMEM38B, PBX4, NCEH1, TGFBI, ABHD10, GNAL, PHACTR4, MAP4, VLDLR, FOSB, SLC10A3, KYAT1, ZNF681, RAX, DNAJC21, HRCT1, EYA4, DCAF5, RIF1, LHFPL6, KIAA0586, COX20, CEBPD, HTRA3, PLPP7, SH3GLB1, ZSCAN1, MACROH2A2, HERC5, NXPE4, ITIH6, UEVLD, ATP6V1H, OPRL1, KIAA0319L, HTN1, DDX60L, EVL, JADE2, HOXA2, USP38, ZNF703, PPP1R9A, RHOB, SNAI2, E2F7, MEGF6, REL, SEPTIN6, KIF18A, MS4A3, NOL4L, GJB4, MFHAS1, CA9, ARL14, ZNF148, SPTBN5, PYROXD2, SLC35E3, SLC38A1, BDKRB2, CDC42EP5, ATG5, ZNF30, IGSF3, BNIP5, SEL1L, CNBD2, PLAAT3, SEPTIN3, SPZ1, OR7D2, WSB1, KRT79, RTL5, MDM2, C9orf153, ADPRHL1, TEX9, GDA, KALRN, VEPH1, C2CD2L, MSS51, TPH2, HMX2, RNF19B, RPL22L1, SCN2A, GAS6, DEPDC7, MIEF2, CALM1, BCOR, KCNMB2, GCLM, GABRD, DNAJC10, IGFBP7, SCP2, PALLD, ZNF676, RAB3GAP1, ID2, SMAD3, ALG13, CFHR3, PIK3CD, SLC38A12, CPEB2, SPACA6, C9orf43, FAM120AOS, BTBD10, HS6ST3, TCAP, SF1, BCAS3, E2F5, BTG2, ACTL7B, PDE4B, ZNF491, PDE4DIP, QPCT, H2BC5, TNFSF15, CDC42EP3, GAPVD1, PADI1, BLACAT1, DDI2, CASZ1, TP53I3, S100A4, TXNL1, CERT1, FKBP1A, CSPG4, ASAH1, CCL26, RASAL1, HSPA8, SLC22A15, SPANXB1, TIPIN, MAEL, CSMD2, ZNF816-ZNF321P, SMIM5, NOP53, GPATCH11, EFCAB6, BHLHE41, DAB2IP, RALGPS2, OSBPL3, ATP7A, GRIK1, CAPN13, PTAR1, DPYD, CDKL1, OR6Q1, ZFP36, ATP2C1, LRRFIP2, ARRB1, CXCL8, TUBB3, MB, EDEM1, RIMBP3C, RNF182, DTNB, OGDH, KLHL4, SMG6, SOSTDC1, FRMD4A, PGGHG, H2AC6, H2BW1, NCAM2, TRMT1L, CDC42EP2, CPNE8, TMEM191C, AOC3, SLC37A2, ZSWIM3, FOLR3, SEPTIN10, ZNF654, DCBLD2, C12orf75, CYLD, VPS18, LAMC2, PAWR, EIF1AY, GSAP, DOK1, AP1S2, ACTN3, MARCO, H2AC19, SPEF1, TMEM106C, KCNS2, SETD9, TMEM25, BCCIP, PCNX2, NOS1AP, BRF2, CAPN11, ABLIM3, LRFN5, GDF15, WNT5B, PTPRR, ABCC3, FN1, HCRTR2, DGCR6, ZNF816, MAFB, FAM8A1, EGR3, SYNCRIP, ANKRD54, C5orf46, IL1A, ICAM3, GSTA4, OR5D18, B4GALNT4, ARSL, GCH1, PIWIL4, GLIS1, RHOG, FKBP10, ORMDL2, ZNF615, EHD2, TWIST2, PRICKLE1, SP140L, APOL3, ZNF534, FRAS1, ZNF737, TUT4, ELK3, ZNF365, SLCO3A1, AKT3, H4C8, SLC12A6, LMBRD2, SLC23A3, ORC5, GSTCD, LYPD1, ATP6V1B1, DNAJC1, BCAS1, CHRNA5, LARP1, EVX2, GATA3, FST, VAV3, EVA1A, ZNF563, ZNF44, SIGLEC1, SMAD7, AGT, GJB6, AMPH, ALG1, SAXO5, TINCR, ANKEF1, ANKDD1A, PDGFC, METTL9, MPHOSPH6, OR5P2, CDC25A, CCDC141, FZD1, WWP2, GABBR2, PER1, IRF2, PLEKHH2, C2CD2, KBTBD8, CALU, SWAP70, SEC61A2, EFNA5, OPLAH, SCG2, ZNF772, PATJ, KLK9, CHAC2, DMXL1, TRIM24, TMEM127, PSMD2, HAUS3, BTAF1, OR4Q3, LIMK1, GOLGA3, CTSS, ETV3, LIPG, KREMEN1, MED18, RASEF, PGGT1B, SLF2, CRELD1, CD58, RBM47, PBRM1, ZNF461, TSC22D1, NPM1, SEPTIN7, ZDHHC11, PLEKHN1, ASPH, OPN5, IMMT, MYOM2, GBA3, LDB2, HMOX1, SLC12A8, SLC3A2, SPANXA1, FETUB, ARMC7, SLC22A4, LACTB2, C1GALT1, PAFAH1B2, ZNF783, MET, SZT2, PPP2CB, ISG20, EFHD2, FAM199X, DISP2, RSPRY1, ZNRF2, TNPO3, AOX1, AKTIP, BRCC3, GALNT2, FMO5, DYNC1H1, AMIGO1, ZDHHC19, PAPPA, SYNRG, SERPINA3, MTURN, THBS2, PRIM2, SBSN, PLEKHG4B, FBXO22, SPECC1, ABL2, PSG1, S100A9, ZNF765, FHOD3, MICU1, ZNF114, PROM1, ADGRD1, MR1, OCRL, RFX8, NID2, EDNRB, BSPH1, OVCH1, DEFB127, GSPT2, EGFR, PDE7B, SYNPO, GAL3ST3, SERP2, CNRIP1, HSPB8, EPHX1, AREL1, KITLG, POLR2F, HKDC1, FXYD1, MT3, DGKZ, AFF1, NAV3, GLRX3, KPNA7, SVOP, CITED1, DNAJC9, RNASET2, TTYH1, CASK, KMT2A, PTPRU, ALPL, CYP3A43, NUDT15, CREB5, KIF26B, ZSCAN20, COL7A1, PLEKHA8, MINDY2, GCOM1, NOL8, IDI2, EXOC1, TMEM100, ITGAX, TFRC, ADCY9, PLCB1, ZKSCAN5, FGFBP2, L3MBTL1, NR3C1, STEAP3, DSEL, STON1, SOD3, ZNF396, FOXM1, AMOT, CBS, KRTAP19-8, MAS1, SNX19, ZFP2, PLXNA4, ELF1, AMACR, CCDC148, RAB43, GJB3, TMPRSS3, SLCO4A1, ABHD4, LHX4, ARHGAP22, ALG6, SLA, PIGZ, GRK6, ZNF714, PRDX1, FBXL17, S100A8, DKK3, EBF3, H2BC21, LY96, CYP2S1, CDKL5, P2RY6, VCX3B, A2M, SOCS3, HSPB3, SLC22A3, APLP1, SECISBP2L, SCCPDH, NDNF, RPS27L, FOXP2, SERPINB4, PHKB, SUCO, TGIF2, OBP2B, ZNF431, ZNF132, BCAR1, CCL20, COBL, CALHM6, GCNT2, KRTAP9-2, ZNF211, PLD1, CYB5R1, LY6D, VDR, MARVELD2, ALKBH8, H2BC18, ZNF530, MAPK9, ZNF195, NKX6-3, CXCL1, DYNLL2, KIAA0825, FMNL2, TPM4, EML1, RRAD, SLC39A6, GPR85, HSDL1, SERHL2, SLC25A27, SVIL, DIRAS2, THBS1, CD276, BCL9L, PTGS2, MYO5B, GIPC1, LYPD8, RC3H2, PCDH10, RBMS3, RIOK2, DTX2, CNR1, SAT1, ABCB9, PCDH1, MACF1, NR2F1, AKR1B1, SULF1, CXCL2, VAT1, IGF2R, C12orf42, NEXN, TM4SF4, ACTR3C, LAMC1, ZNF414, KCNN2, ITGA3, SLC7A5, ASMT, MAST4, THNSL1, RPL3, TSPAN1, TNIP3, USP45, ANTXR2, ASCC3, HEPH, FRK, SIK1, ATP2B3, BAZ2A, EPHA3, ACSS2, NT5DC3, LAMP1, FOXD1, ZHX1, RIN2, CYRIA, SAMD9L, VGF, CDH20, ICAM5, TACC1, MLLT6, SLC1A1, C21orf91, PMEL, TPRG1L, RPP40, ZMYM6, PDGFB, GOLT1A, PERP, SH3BP4, PLPP4, CARD10, LTBP1, KIF13A, WDR19, UCHL3, VOPP1, CARMIL1, TTYH3, SP110, DDAH2, PACRGL, RNASEL, SLAMF7, PPP1R15A, SEC31A, GJB5, ZNF26, LYST, ATF5, DGLUCY, SCYL3, ADH6, HEY2, HCN3, PHLDB2, DNAJC3, CCPG1, ARMC6, NLRC5, ZNF587B, CP, FAM90A7, INPP5F, PITRM1, FBXO15, CCNC, CHST9, CDC73, SCG5, TCEAL1, RECQL5, ATXN2, DDB2, SSC5D, HNRNPCL1, TMEM87A, RIPOR2, PLA2G4C, PRSS1, LCE2C, GTSE1, GDAP1, IDE, STAM2, PIP5K1C, GZMM, SLC39A8, TRIM29, LRRC32, CCNL2, ARID2, CD72, ACKR4, ARHGAP29, TMOD3, LGALS8, LRAT, HIPK2, SHROOM3, PLCB3, ZNF610, HOMER3, GBP2, PALM2AKAP2, COL1A1, TREM2, ABRACL, RAPGEF6, PPIL6, WASHC4, TMUB2, MMP7, GOLM2, EPHA4, MAL2, ILDR1, TRIM36, SELENBP1, TIAM2, FGFR1, TBX3, STS, BRI3, EBLN2, PHETA1, SPRR2F, TRPM8, ANKRD35, CYP2C18, TSPAN17, SPINK1, ATXN7L1, SAA2, GLIPR1, AKAP8, THSD7A, ST14, DOK4, DLG1, FBLIM1, CSMD3, IFFO2, SLITRK6, ALCAM, DNAJB6, VIT, AK1, ZNF417, ZNF761, HBP1, GPAM, NCF4, CTTN, ASAH2B, ABI3BP, NAV2, YBEY, TIAM1, FCHSD2, ZNF665, ZNF521, ANKRD53, FGD4, NPTN, DTWD1, SEC31B, MSR1, VPS8, DUSP3, SCX, ZGLP1, KLHL2, MUC20, NEK2, DNAJB2, FYB1, S100A10, PDCL3, C1QTNF3, PIWIL3, ZFTRAF1, MYLK, DKK1, RARRES1, MLLT11, MED30, CLN6, MBP, ZNF347, TLR3, PCDH20, DHRS7, MMP24OS, ACSL3, TMSB4X, ETS2, MAP3K9, RRM2B, LAMA4, CEP170B, SERPINE1, CCDC186, SFR1, NIPSNAP3B, PNLIPRP3, MYH7B, FAM241B, NPNT, STC2, GOLGA6L22, SH3PXD2A, DHDH, PPA2, CD44, GORAB, ANKRD2, NEO1, AHNAK2, AKR1C2, TMEM65, PPM1A, RFX3, ZNF611, CCL24, INHBA, MPV17L, MOS, SETDB2, CYSRT1, SH3BGRL3, RAD51AP1, WIPI1, PAPSS1, UTRN, CRYBG2, CAMKK1, TTC39A, CLCA2, RC3H1, PML, H1-2, ZNF283, NLGN4Y, HGF, DHRS2, TRIM67, BDKRB1, ZMAT3, PIK3R3, IBSP, SLC25A30, HMCN1, GBP1, TUBB2A, SDC1, HECTD2, SHISAL1, ITGB3BP, LSS, SLC48A1, PDPN, ZNF480, CARD9, MAP1B, VCX, RAET1G, CPA4, RIC1, CARS2, NUB1, UBQLN1, LFNG, RSBN1, SYT11, LPAR1, CNOT1, TWSG1, ADAMTS15, SLC26A5, CLXN, NRP1, LIMK2, SLC41A2, LRRC17, OR6T1, EDA2R, ECI1, CCNYL1, FKBP1B, ABHD17C, CPE, TXNIP, N4BP2L2, ERBB3, RNF180, TENM1, CDKN1A, SENP6, CHMP3, EGR1, LTBP2, MCF2L, NRP2, CEMIP2, ZNF829, TMPRSS5, HHAT, GALNT12, RASA4, CD63, IPO5, EXOC5, KIRREL1, AVIL, SBF2, LRP1B, ART5, MYCBP, BLOC1S2, SPRR2D, ZNF320, SEMA6D, AFG2B, TAC3, DRC11, TMEM151A, CLEC3B, ZNF844, GSPT1, GRIA3, ZG16B, TLR4, SLC35G3, DCBLD1, ENC1, MDM4, FREM1, ASTL, ELOVL6, OR7G3, TAX1BP3, AP2B1, BMP7, TLE1, ENPP2, YWHAQ, MAPK13, SATB1, PAQR3, RGMA, BAAT, TRPV2, CCDC69, ZNF813, DYRK3, PRC1, YWHAH, MMP3, AKR1B10, TRAF1, TLE2, IGF2, SLC39A5, CAMK2N2, ALPK3, TMEM59L, ABCB5, RAB40AL, DDX17, DPRX, SMCO2, MT-ND6, SHC1, CAPG, RNF25, CEP68, ZNF81, OR4F29, ARHGAP39, SYNE1, SERPING1, DRC8, STIMATE, TPPP3, ABHD3, ANXA2, PAX8, GPR39, DDR2, RAC3, PPP1R14B, DYNC1I1, RAP2B, LOXL1, CELSR1, OSBPL9, CLIC1, PDE8A, ACTL7A, HS1BP3, PDE2A, TAF1A, TAS1R3, ZMPSTE24, CDK8, MEAF6, DRC1, QRICH2, ADAMTS3, MYOF, NUAK1, STON2, P4HA2, AP3B1, ATL1, SNAP25, CFAP57, GJA9, GK, RXYLT1, ZNF93, DEFB1, ZNF334, WDR47, COPG2, PLEKHS1, ZNF823, MICALL1, MSRA, DAAM1, TES, MRPL44, VIM, SERINC1, SQLE, CCR1, HLA-DMA, SORD, ATP8B1, USB1, RABL3, ZNF75A, ABCC4, EFCAB13, EPB41L4A, FDXR, MYEOV, SPTLC1, HERC4, ITGA2, ARFGEF3, PKDCC, RASAL2, TUBA4A, SDIM1, ZNF726, IQCE, LANCL3, SERPINB5, TMEM52B, CIMAP1B, LNPEP, TMCO1, GATAD2B, RPRD2, DACH1, ZDHHC21, ZNF208, RECK, ZNF860, TRIML2, NCS1, PDPK1, CDH1, SEC61A1, SLC14A1, PHACTR3, NBPF3, FMN1, KRT13, ZFP42, VPS11, MBD2, TRIM22, C8orf48, DGKE, PLAU, FLNB, PI4KB, STX7, SERPINF1, IL34, PROSER2, SMIM10L2B, PI3, ESF1, YIPF4, MYO7A, BLOC1S1, KLRG2, EXD3, BORCS6, TMEM130, PCNX4, ARHGAP18, CASP6, PDS5A, ANKRD36, CFB, EPB41L2, RDH10, PRIMPOL, SLC20A2, CRLF1, VSIG4, LIMCH1, R3HDML, ZMIZ2, HEATR3, SPANXN5, ZNF836, ADGRG1, PARN, ABCA8, ENTPD7, TIMP2, BAG2, TXLNB, SLC29A4, RPL31, RCBTB2, NBPF1, NLN, NOPCHAP1, GPC1, IL1R2, RASSF3, CPNE7, NUFIP2, CGAS, RRM2, MAPK1, REEP5, NBPF10, RGS16, RPAP3, CRISPLD2, DHX40, BDNF, LIPM, PRL, GBA1, SLX4IP, OAS2, BMPER, XAGE2, MYO5A, IGFBP5, NRK, PPP1R2, PRKAR2B, DEFB124, CLIC2, RCAN1, ZNF569, DIS3L, PTGER4, VPS50, ACBD7, METTL4, UAP1L1, POGZ, DBR1, PTCD3, RABIF, VTI1A, HSPB2, CD200, PPP1CC, LRRC15, PON1, BCLAF1, AQP1, OTC, LGI4, NAT2, RNF170, ZNF880, TGFB1, TP53I11, HLX, SERPINA10, NFATC4, PPP1CB, ARCN1, ACTN2, SEPTIN4, STXBP5, UBL3, EPB41L4B, SEC11C, TEP1, SPRING1, PEDS1, TTLL7, GJC3, KCNJ4, SLC45A3, ZNF432, B3GNT4, C4B, ISG15, RNF6, CXCR6, CCDC90B, DEFB131A, KRT17, HSPA4L, ANXA8, CRLF3, CDC37, MARVELD3, CTSF, ASIC4, NCSTN, AP1AR, STAU2, KRT77, ZNF732, SYTL5, EPDR1, TSPAN5, RABEP1, BCL2L1, PTGES, DPP4, HNRNPC, TM9SF2, ZZZ3, SRPRB, GABBR1, FAM91A1, CLN8, RNF207, HLA-B, SRXN1, AP1S3, CSF2RB, FAM228B, KRT15, TOR1AIP2, IL31RA, RPRM, ACBD4, RBBP5, DST, RIN1, PLOD2, SH3BP5, NRG1, HPCAL1, S1PR4, TMEM106A, FTH1, CDC42, RUSC1, RHBDL2, RPL3L, FLCN, CNTRL, RNF128, GALNT8, TANGO2, WFS1, FASLG, CSTB, SCAMP3, OSGIN1, HRNR, MOCS2, CRYL1, PDE3B, TFDP1, ACYP2, TMEM40, SMIM1, MOSMO, LIPH, LRRCC1, BASP1, CFH, FFAR4, HRK, IL21R, NR4A1, WNT1, RPL13A, HIP1R, PCDHB7, MICB, ABCA3, RALGPS1, ZBTB16, TMEM184A, ZBP1, ICMT, GPRC5C, NXPH4, OBSCN, ABCA5, LAMB3, MARCHF1, OR4K15, JCAD, HSPH1, BORCS7, SAFB2, DENND11, ASB2, MMP1, GGA1, NKX2-5, ZNF845, CENPE, CALB2, HNRNPA2B1, NGFR, STX11, RUNX1T1, CROT, MSL3, OR1A2, MCOLN3, APOD, CLDN5, MIMS1, NCAN, CITED4, NQO1, ASIC2, ARHGAP23, ACTRT3, FNDC11, MT-ND1, TEX30, C2CD3, ZNF614, TUBA1C, HOXA3, TTC14, ABCG2, PKN2, UBE3D, THAP9, DNPH1, PVR, RER1, STARD9, EXOC7, POLR3A, ZNF701, SEMA3D, GTF2A1L, AOPEP, GOLGA7B, ZNF583, SORT1, LRIF1, LRRC2, CARNMT1, PSG3, UCHL1, LGALS7B, MSANTD3, CC2D1B, ACSL5, SUN3, CLYBL, ZDHHC9, MPL, SPP1, STEAP2, RAB27B, FILIP1, ZNF501, RBM46, FRMD6, RNF14, HRH1, S100A2, PPIP5K2, SLC6A15, ALDOC, LIN28B, AMFR, PLD6, CDR2L, FSTL3, CRTC1, MTNAP1, GPER1, CSNK1A1, CFAP251, KIAA1217, HDIP1, RNF167, ADAMTSL4, TUFT1, CDH11, CPSF4L, CXCL14, ERI2, ARHGDIB, SRGAP1, S100P, TATDN3, SOX30, IKBIP, ABAT, GHRL, EDIL3, BEST4, CPT1A, ECE1, DMBT1, PRR15, KLF9, YLPM1, TNP1, ZNF594, ZNF709, GLA, GAGE1, KCNE4, RCC1L, SSU72, PRELID2, WTAP, KLHL12, MST1, NAMPT, IL6, TASOR2, KCNC4, CXCL3
Column: 41388_2020_1302_MOESM5_ESM.xlsx-Dormancy_exit-Unnamed_8
Caption: To analyze the influence of chemokines on LN**2**  Supplementary table 2

Genes (666): NCKAP5, PRKAG2, GJA9, TEX30, MIA, CRYL1, ATG16L2, FGFBP2, TRIM29, ACY1, PAWR, MBP, ATP2C1, SHISAL1, TJP2, ARHGAP23, BCL6, DNAJC3, HOXA2, BMP7, ZFTRAF1, CEP68, LOXL3, C2CD2L, LFNG, CHPF, SLITRK6, DCBLD1, DNAJB2, LAMC1, KCNC4, POGZ, AFG2B, SLC39A6, SLC7A6, TMEM255B, GOLGA6L22, TWSG1, RNF19B, IGFL4, CD200, XAGE2, JADE2, GLRX3, PALLD, ACTR3C, TINCR, TASOR2, NGFR, SP100, C1GALT1, PIP5K1C, SEPTIN8, MYPN, ABCG2, RNF6, CHST3, SLC29A4, ITGAX, SP140, CDC42EP3, ATL1, RASAL2, SPECC1, SPRR2D, CXADR, DBR1, TSPAN17, TTLL7, MDM4, SYNPO, EML1, ACKR4, TMEM265, SOCS3, ENPP2, RNASET2, ENC1, TCAP, ALCAM, IKBIP, RPS6KA3, ZZZ3, MZF1, CLGN, NTRK2, CLN8, ZNF521, LPAR1, NAMPT, SLC41A2, GALNT1, PER1, SDSL, RRM2B, MAPK13, FOXO1, PPP2CB, EGR3, CHL1, AMTN, SOD3, MAP3K5, SLC9A7, ZNF845, CCPG1, OAS2, ALPL, S100A8, H4C8, ZNF563, PITRM1, SERINC1, FLNB, OSBPL3, TMEM119, HRK, CCL26, FAM177A1, RPL22L1, STEAP3, ZFP28, ABCA12, ERBB3, PLD1, LIPH, MUC20, CDKN1A, NTN4, ARHGAP24, LY6D, PML, DHDH, ZNF799, OBSCN, SLC14A1, ZNF611, OLFM2, ZDHHC9, BTBD10, SERPINA3, LRRCC1, DSEL, RSPRY1, DLGAP4, COL7A1, LTBP1, PLPP4, SEMA6D, GJB5, FAM169A, RBMS3, TREM2, SPANXA1, MAST4, PSEN1, AHNAK2, CLU, DGKZ, NR4A1, EDA2R, IL7R, ABLIM3, PVR, CRISPLD2, RRAGC, DEFB1, ATXN2, H1-10, CALU, ZNF836, RBBP6, PRKAR2B, GTF2A1L, SLC12A8, AKR1C2, ZNF816, TAS1R3, SPRING1, LONRF3, PRSS1, ASCC3, BCL2L1, TNFSF15, ETV4, CDC37, CDH1, RECQL, ACAD11, TMEM40, SAT1, NR2F1, OPLAH, S100A4, CCNL2, TPH2, ELOVL6, SMAD7, CASZ1, ZNF320, MOSMO, IGF2R, MACO1, SSC5D, DTNB, PHLDA1, DCTN5, FTH1, TOR4A, SLC2A11, ALKBH8, SCPEP1, SERPINB8, MARCO, CCNYL1, PSG1, MSANTD3, FDXR, GBP3, OPTN, ZNF850, IL31RA, ANXA11, EFEMP2, PSG3, LGI4, SEC31A, ZNF701, VDR, DNAJC1, TTC14, MIEF2, RAB3GAP1, PLEKHH2, ARHGAP39, CPS1, MSL3, CITED1, VPS18, ANTXR2, TP53I11, GJB4, MAMDC4, HSPA8, PTCH1, ITGA3, CAPG, ABHD3, CLTB, NID2, SFPQ, PTPRU, SERPING1, TMOD3, RAI14, TUBB3, KLHL2, SYTL2, MMP3, SPDL1, CSTB, MAPK8IP2, HTRA3, SERHL2, STC2, EFNA5, CALM1, ANKRD1, TLE2, FAM120AOS, FERMT1, MGST1, SPINK1, SCG5, BCCIP, S100A11, NCF4, ZNF347, DDX60L, MYL5, SMIM14, GPR39, MAPKBP1, NRP1, SLC7A8, CPNE7, SLC37A2, TNIP3, CNTNAP1, HEY2, FADS2, RDH10, ZFP36, HM13, KCNAB3, ANKEF1, SREBF1, PALM2AKAP2, APC, NOP53, ZNF783, EAF1, GATA3, HIPK2, YIPF4, SPEF1, RCAN1, TSPAN5, ZNF28, SPATA33, RPS15A, GOLT1A, SLFN12, SNX16, SLAMF7, ZNF75A, KMT2A, SANBR, EDEM1, EHD1, EFHD2, KRT17, FETUB, TMEM39A, MSX1, PPP1R2, GABBR1, AMIGO1, MINDY2, CDK8, CCND1, DOK7, IL18R1, GJB3, VTI1A, RASSF3, KCNE4, C1QTNF3, RAB27B, RPL3, SPRR2F, AMIGO2, AMN, BCOR, WFS1, AMPH, STS, STAM2, DLG1, NID1, RIMBP3C, MICALL1, CDC25A, FICD, PAK6, EGR1, PKDCC, KLF9, EPHA4, PTPRR, FAM180A, LHFPL6, SLC25A27, NUAK1, DNAJC10, CLIC2, ZNF578, ACYP2, STX3, COL4A1, RNASEL, OR4N5, FOLR3, NAT2, GDPD2, BIN3, LIMK1, FAM25A, RTL5, SDC1, IGF2, ISG20, DHRS2, SF1, SUCO, DDAH2, MCOLN1, ACVR2B, HRCT1, BCAS3, NRG1, AKR1B10, CARNMT1, FXYD3, ENTPD7, RAMP1, SCX, DGKH, ABI3BP, IFI44, A2M, S1PR4, EPB41L4A, PDE4DIP, NRTN, PADI1, GPC1, DIS3L2, ZNF442, SPTBN5, H2AC19, ZNF365, ISG15, CFAP70, TMEM65, FLCN, NEXN, ABCA7, FYB1, EHD2, MDM2, ARHGEF4, ZNF816-ZNF321P, GALNT5, CDC42EP5, ACTN1, ZNF761, MEGF6, IGF2BP3, BDKRB2, SLC38A1, TFDP3, CELSR1, SERPINE1, SP110, CPA4, LRIF1, MAPK8IP3, ZFP69B, TNFSF9, C2CD2, MMP1, PRPH, PPIE, TTC39A, SUN3, SYNRG, THBS1, NES, MCF2L, PLA2G4C, SERPINF1, COL1A1, PAQR3, ZG16B, SPATA13, DUSP3, ZNF813, WNT5B, KDM2A, ALG6, CDC42EP2, SDCBP2, CCDC148, CADM1, YBEY, HMOX1, HYAL3, PMEL, H1-1, EVL, FSTL3, CEP43, XDH, FTMT, ZNF468, DNAJC21, MARVELD2, STARD13, B4GALNT4, ABHD4, ZMAT3, FAM90A7, GNAL, SBSN, SPOCK1, ZNF665, KLC2, PLD6, ZNF525, CST7, MRPL44, SLC7A11, NRP2, FN1, ZNF765, ZNF583, SLC5A3, YLPM1, P2RY6, RNF145, SLC7A5, SEPTIN3, KRT15, SYT7, PPM1A, CSNK1A1, EDNRB, AEN, NOL4L, CCR1, HHAT, FAM241B, BLZF1, CD70, KBTBD8, SLC25A30, ZDHHC11, RASEF, TGIF2, EEF1A2, S100A10, TEX9, MGAT2, TRIO, PLEC, ARSL, S100B, BRCC3, AKT3, RRAD, ZMYM2, FRMD4A, FST, TRIML2, FGFR1, PLXNA2, CYP2S1, MICB, GADD45A, ADAMTS15, KRT80, CYB5R1, FBXO15, BLOC1S1, CLN5, MYEOV, FOXQ1, CRYBG2, MT-ND1, KLK9, PAPPA, RIOK2, NOL8, MAF, CYLD, FXYD1, PLCB3, CD44, PTPRB, WSB1, HERC4, OAS3, CIMAP1B, LYPD1, ZNF461, ELAPOR1, EYA4, E2F7, COL17A1, ZNF114, SLC30A1, LRRFIP1, SMCO2, OPRD1, UCN2, TAF1A, MGAT5, RIN1, EPHB2, TMCO1, PYM1, KLHL12, DMBT1, HLX, IFITM1, CAMK2N2, OSGIN1, LAMA4, PACRGL, SEPTIN6, CDKL1, ADORA1, PI3, ULBP2, ZNF654, NFKBIZ, NOTCH1, SRXN1, CSPG4, VPS8, LCE1B, SPHK1, CROT, FCGR2B, CPED1, PCDH18, NEDD4, PDGFB, DDRGK1, H2BC21, NOPCHAP1, TRPV2, DPYD, APOBEC3A_B, FBXL17, LAPTM5, IGFBP5, ARHGAP29, SMIM1, BDNF, TF, C5orf46, P2RX6, PYROXD2, SMAD3, ATP8B1, RHOB, COL11A2, XKR4, YWHAH, TMEM38B, GCLM, PLXNA4, ANKRD2, ASF1A, AP1S3, NECTIN4, ASAH2B, SPTLC1, SPANXN5, CYSRT1, ADGRD1, TRAM1, TBX3, LACTB, CTSS, LAMC2, HOXA3, IL21R, SLC3A2, PLXNA3, ENGASE, FAM229A, BUD23, ATF5, GBA1, OR5P3, MAP1A, SPANXB1, ABCC3, LMBRD2, TUBG2, PDE4B, SH3BGRL3, DCBLD2
Column: 41388_2020_1302_MOESM5_ESM.xlsx-Dormancy_exit-Unnamed_14
Caption: To analyze the influence of chemokines on LN**2**  Supplementary table 2

Paper: PMC7253351 (part 1 of 2)
